Paper: PMC10837579
Gene lists read by software from the paper's tables and supplementary files (Rummagene). Names were converted to human gene symbols, whatever the organism studied; row order is not kept.

Column: tjg-35-1-61.nxml-Table_1-Gene
Genes (7): AMT, PLCE1, GBA2, ST3GAL5, PTGS1, GAPDH, ST8SIA1

Column: tjg-35-1-61.nxml-Supplementary_Table_1-symbol
Genes (52): CCNA2, CHEK1, E2F1, PRKDC, MCM5, MCM7, ESPL1, CDK1, ANAPC13, CDC45, ORC3, CDC20, MYC, CDC25A, ORC6, CDC6, CDK7, RBL1, CDC25C, BUB1B, E2F5, BUB3, ANAPC7, ANAPC11, MCM3, ANAPC10, ORC5, PKMYT1, PTTG1, CCND2, CHEK2, TGFB2, CDC7, E2F4, ATR, E2F3, PCNA, CCND1, CCNE1, BUB1, CDC25B, TTK, MCM6, MAD2L1, SKP2, ORC1, PTTG2, MCM4, CCNB1, ANAPC1, WEE1, PLK1

Column: tjg-35-1-61.nxml-Supplementary_Table_2-symbol
Genes (275): ATP5F1B, ACADVL, GBA2, SDR16C5, COX6B2, CA13, MMUT, UGP2, MGST3, GSTM4, ACADS, GCNT3, BPNT1, DHRS9, B3GALT2, PDE1C, AKR1C3, B3GALT1, AHCYL2, SYNJ1, MPST, DGKA, HADH, IPMK, PNPO, GBA3, HGD, AKR1B1, MTMR8, AKR1C1, PIGN, GALNT11, CYP2C18, KMO, GSTZ1, CDA, SMPD3, BTD, GPX3, AUH, HADHB, ST6GALNAC3, GPAT3, MPPE1, GALNT12, DLST, GALM, PLCE1, CA1, LPCAT4, IMPA2, UGT2A3, CDS1, ACSM6, HPSE2, NADSYN1, PDE1A, CYP21A2, ACOT1, CYP2U1, CYP2C8, MAN1A1, ACADM, ADH1B, ADH1A, HSD3B2, GSTA2, AMPD1, ADA2, MGAM2, AKR1B10, ENTPD4, CYP27A1, FMO4, SDHD, SGPP2, PCBD2, CD38, PLCB2, B4GALNT3, MGLL, MOGAT2, ALDH6A1, ACAT1, PIGB, UGT2B4, SDHA, PDE7B, SIRT6, ALPI, ASAH1, UQCR10, MPI, ATP6V1D, CA2, PIP4K2A, PGM1, GSTA5, SMPD1, NMNAT1, B3GALT4, PRDX6, NDUFB9, CYP2A7, ABO, CA8, LARGE1, MAN2A1, LIPC, NAT2, KMT2C, NAT1, CERS4, MOCS1, ALPP, PLCG2, ITPKA, TPK1, XYLT1, PDE3B, UGT1A5, CYP3A5, MBOAT2, HMGCLL1, SQOR, ENTPD5, MGAT4A, PLA2G10, PDHA1, CDO1, GDPD3, FAHD1, SUCLG2, GCNT2, NNT, GBGT1, CDS2, PLCD3, ASL, ALDH1A1, B3GALT5, AK5, PCK1, TST, ADH4, FMO2, CA4, RFK, ACER3, MTM1, ALDH2, ATP5PF, BDH2, ALDH7A1, RIMKLA, SCP2, NEU4, GSTM2, PDE6B, CYP3A7, FUT2, MTHFR, CA12, GSR, CMBL, MLYCD, ACSS2, MAN1C1, ENPP6, SI, NUDT9, KMT2E, COQ6, DAO, NMRK1, EPHX2, ACOT4, PNLIPRP3, NDST4, MAOA, HSD17B2, PTGS1, ATP6V0D2, HADHA, ACAD8, PANK3, ST8SIA1, ALAS1, LDHD, MAOB, DOLPP1, PIP5K1B, PDE9A, MBOAT1, AMY1A, SEPHS2, ETNK1, PAFAH1B1, PDE6A, HACD4, OTC, SELENBP1, PLCD1, ALOX12, UGT2B10, AOC1, HSD11B2, ENPP3, NUDT12, IDNK, ALAD, GPX6, ACADSB, ARG2, AOX1, ST6GALNAC1, PIK3CD, HPGDS, ENTPD3, IMPA1, HMGCS2, ACACB, CYP2R1, UQCRC2, PDE2A, ACOX3, HYI, ATP6V0D1, DERA, AOC3, HSD17B6, CYP2C9, B3GNT5, GALNT7, PLA2G4F, PDE8A, NANS, CKMT1A, PAPSS2, MOGAT3, PIK3CG, GGT7, GPT, BHMT2, ACAA2, AMT, NDUFV1, PLD1, SUCLG1, GCNT4, KMT5B, CHPT1, AZIN2, NUDT16, GGT6, ALDH3A2, ADCY5, ARG1, GALNT16, ATP5F1A, B3GNT6, GATM, CAT, ARSA, COQ7, PAFAH2, PDE4D, NDUFS1, ABAT, CKB, UAP1, ENPP2, HAGH, ST3GAL5, DGLUCY
